Source: Rummagene, which extracts columns of genes from supplementary tables. Genes are given as human symbols even where the study used another organism, and not in the table's order.

Genes (30): FH, UBE2N, PSMB2, PRDX1, F7, TUFM, HBB, NDUFV2, VDAC1, CFHR1, FGG, CBR1, ALDOA, LASP1, CRYAB, PKM, ANXA5, CFL1, CMPK1, FGB, COX5A, CKB, IKZF1, NME1, GSTP1, PPIA, GSTA1, GAPDH, APOA1, APCS
Column: pone.0027309.s001.doc-0-Gene_name
Caption: unique proteins were positively identified by ESI-Q-TOF-MS/MS (arrows in Fig. 1A and listed in **Table S1**)  Identified proteins by MS/MS analysis. (DOC)  Click here for additional data file

Paper: PMC3210781
